Paper: PMC11853420
Gene lists read by software from the paper's tables and supplementary files (Rummagene). Names were converted to human gene symbols, whatever the organism studied; row order is not kept.

Column: biomolecules-15-00180.nxml-Table_1-Gene
Genes (13): BAD, BNIP3, CDK2, CDKN1B, FTL, FZR1, GADD45G, GPX4, HIF1A, MAP1LC3A, RB1, SLC3A2, UBC
